Paper: PMC11507180
Source: Rummagene, which extracts columns of genes from supplementary tables. Genes are given as human symbols even where the study used another organism, and not in the table's order.

Column: ijms-25-11019.nxml-Table_3-Gene
Genes (14): APOE, CYP1B1, EDNRA, GSTM1, HSPA1A, IGF2, MTHFR, NOS3, NPPA, OPA1, PON1, TAP1, TLR4, TP53
